Gene lists read by software from the paper's tables and supplementary files (Rummagene). Names were converted to human gene symbols, whatever the organism studied; row order is not kept.

Genes (70): ACLY, PINX1, ZNF691, ZNF787, CASZ1, TEFM, NOP53, SENP2, PKM, GOLGA2, IGF2, CDC42, RXRA, XRN2, SARNP, HRNR, MTHFD1, STX5, PTPRC, DBF4B, NDUFS8, CBX2, PIWIL4, FCF1, UBAC2, ARG1, TERF1, ALDOC, CHSY1, BDH2, RTF1, DLX6, ZNF664, RP2, KLF4, UPF2, AURKAIP1, ZNF655, AGPAT1, UQCC1, CHD7, PRPSAP1, ARMCX4, IWS1, EPPK1, COA7, HMGB3, BICRAL, SCD, GATA4, FHL1, POLGARF, FBF1, LARS1, HOXB6, TMED7, SEC24D, STIM2, MCM10, CTNND2, LEO1, CIITA, COX6B1, CHD3, CTNNA1, STK26, CAT, SVIL, H1-2, RCC1
Column: 41467_2024_55165_MOESM10_ESM.xlsx-Sheet-Unnamed_1

Paper: PMC11711764
